Source: Rummagene, which extracts columns of genes from supplementary tables. Genes are given as human symbols even where the study used another organism, and not in the table's order.

Genes (252): TF PFDN4 CHID1 RPS26 GMPR2 CIAPIN1 CYB5A ALDH9A1 QPRT DBT AGXT SLC4A1 G3BP1 CA1 KRT13 MACROH2A2 FABP7 SERBP1 GSTT2B UBA5 ACOX3 ATIC PDIA3 RPL18 APOA4 FASN LMNB2 CRELD2 DNAJC3 SEC61B ERP44 DIABLO MVP SNRPD2 NUCB2 DHCR7 HPX PFN2 ODR4 H1-0 HBD LARS1 BCAP31 ACAT2 PSMC2 VWA5A HAGH HK1 NME1 PFDN2 SEPTIN2 H3-3A FAHD2B SEC63 UCHL5 ALDH18A1 CTSD RPS25 PPP2CA SLC25A3 NACA NSF RGN CTSC HTRA2 AARS1 MLEC DPM1 MAT2A RPL36AL ARFGAP3 FABP2 CYP27A1 EIF4H ZP1 PPT1 EFTUD2 FUCA2 AMY1A SNX1 COX4I1 C3 NDUFA5 AIMP1 NDUFS8 SLC25A1 NPM1 HAO1 PSMD13 SACM1L KRT79 TOMM70 TAF15 APOA1 TECR PDCD6IP PRPF39 FKBP2 TXNDC8 GCDH SUSD2 BPHL PRDX1 H4C4 PTGDS RPL35 EIF4B FAH BKGD CYCS SET NME4 ECI1 HNRNPAB PFKFB1 OGDH CANX PSME1 RPL36 EPHX1 KRT33A AUH TKFC LASP1 RIDA PPIB CROT AP1B1 ATP5MF PRDX4 PRKCSH CYGB PSMD8 YBX1 NIPSNAP3B GYS2 PSMD11 CNP DDI2 VDAC3 OVGP1 H2AC21 RPL28 CALM3 GSTO2 SNRPB SEC22B RPS27L NOP58 CYP46A1 TBXAS1 PPID MYL1 HNRNPK RAD23A EIF3E CPVL USP14 LMAN2 CLEC19A FGA AOX1 SORT1 RTCB GNE COMTD1 GOT1 ATP5ME ADH1B PSMB4 GALC CYP2W1 ANXA5 TXNRD3 GNB1 SULT2B1 MVD LAP3 SEC24C RPS12 GADL1 SRSF4 C4A TTC38 ACAA1 SPCS2 NDUFAB1 PDXK CUTA DERA MANF DHCR24 GAPDHS AGPS SSR4 CIRBP PSMA8 RPS23 PARK7 CYP51A1 SGTA GSTM4 BHMT ANXA1 PEX14 RPL19 EPDR1 PLBD1 RPLP2 TOLLIP USO1 RTRAF CNPY1 EIF6 STEAP4 KPNB1 EIF3G GOLGA4 AACS TMED10 VAPB ACOT2 NPC2 ATP5F1A PCBP2 SERPINA3 UGT2A3 RPL23A KHDRBS1 DAO TTC36 SSR1 DYNC1I2 HAO2 MRI1 GSTK1 BTD RBP5 CELA1 SPR ASPDH CDC42 RPL7 CBS CTBS LSS CAPN13 FABP5 C5 SLC25A11 YBX2 RPS27A
Column: srep32459-s1.xls-Table_S5-Unnamed_3
Caption: Supplementary Information

Paper: PMC5000296
